Paper: PMC7192585 (part 2 of 2)
Gene lists read by software from the paper's tables and supplementary files (Rummagene). Names were converted to human gene symbols, whatever the organism studied; row order is not kept.

Column: elife-52511-fig3-data1.xlsx-Venn_diagram-t24
Genes (70): IL18R1 PTPN2 GPHN NR4A3 HMGXB3 IP6K1 ESF1 FOSB EID3 PDRG1 LMLN TRIM56 CD24 GCNT2 LCA5 SYNM SLC9B2 ZNF229 SMARCD1 PRDM1 RAB3A RAD9A FAM131A HLA-DMA PLEKHG4 IL15 NOTCH3 CCR7 ZNF606 CD99L2 ZNF600 MINAR1 THRB CCDC82 LYPD3 SFT2D2 IL11 ARSL SMYD4 F2RL3 PTBP2 RHOB COL18A1 STC1 LRP12 TDP1 CLCN5 DYNLL2 PDE10A SGO2 ZNF529 LLPH RTKN2 XPA NECTIN1 SGK1 CLSPN FAM227A SEPTIN3 PER1 NR4A2 HES1 NR4A1 MARK4 RNF39 ERCC2 BOLL SST NTN5 CTC1

Column: elife-52511-fig3-data1.xlsx-Venn_diagram-t0_t24
Genes (1301): FBXO6 SLC16A6 PGF PLA2G4A TAC3 BDKRB1 ABHD5 CUL7 SFXN3 GABRE SRRM1 ADPRS FBXL20 HDAC5 RGS2 APOBEC3B SPTBN5 ENOSF1 SRGN LHFPL2 GRB10 STN1 CXCL12 ZNF804A BTRC SCML1 CCL2 PDHX SAP30L MTMR1 OTOF RAB23 ARMCX2 MSL3 TMEM171 RBM22 CCL20 VCAM1 TYRO3 ZNF792 UBA6 LIFR CXCL10 SLC25A29 PLCD3 SP100 CNNM2 ZC3HAV1 GANAB JMY TMEM176B ELFN2 MSL1 SMYD2 TRAFD1 POGLUT2 CLDN11 RBM3 NAA16 PHETA1 CNP CDCA7L SLCO5A1 MAP4K4 MICAL2 LBH SLC12A7 EZR GTF2B OAS1 ZNF664 BIRC2 C7 CD47 CLIP2 MECOM WSB1 RAB29 SNTB1 NIPSNAP2 CBLB RNF149 RNF41 ZNF398 AHDC1 MB21D2 CYRIA KBTBD2 PDZRN3 TMEM35A ARHGAP6 NEK7 EHD3 FOXP4 ADAMTS8 JKAMP ADCY3 CA13 DSP SALL1 DAB2 F2RL1 CUL4B NT5E LDAF1 BACE1 ACACB TMEM119 C6orf89 CBX6 JAZF1 CAMK4 H4C16 ASL SH3BGRL IFIT2 SARM1 WARS1 NID2 RGS9 TIA1 NAPA TMEM62 PPM1K MAP4K3 RBMS3 SMARCC1 ZNF134 INA PSAT1 SLC25A30 ACSL5 GLE1 DACT1 KAT2B PTPRE ZCCHC3 RELB KIF16B BTG2 PDGFRL CFB DYNLT1 ATP10A GOLGA2 PUM3 TK2 RIGI LRATD1 PGM2L1 PNPT1 CLK1 NNMT FYTTD1 NBN DHCR7 ATXN7L3B MOGS SNPH TFAM ANLN SNX6 RANGAP1 SULF1 TMEM64 PKD1L1 VAMP5 COLEC12 TTLL11 TANGO6 SLFN12 CAMK2N1 LGALS9 ANKRD1 PIANP TTC38 CCNC TPM4 PHACTR4 SLC38A7 UGCG BMAL2 SLC39A7 RAD1 SSB CYGB SQLE EHD4 SLC2A1 RXRA F11R MCUB VXN SVIL STAT5B GBP4 LYSMD2 TSPAN12 CYP1A1 EFCC1 CEACAM1 CELSR3 SCARA5 TRIOBP MATR3 RGCC RASD2 NHS MICB DKK1 CASP10 OVGP1 AQP3 CD2AP EEPD1 GAS6 NEDD9 SSTR2 CSF3 PARP8 STAT1 PPP2R3C KIAA0040 GMPR PODXL FLI1 MARVELD1 RBMXL1 GLS ACTG2 CD69 PLD2 ARF6 ARL5B VPS54 SCLT1 CBR1 EMC2 TAP2 AKR1C1 SLC2A6 MX2 CNNM1 ICAM1 IL1R1 BRIX1 ACSS2 CSGALNACT1 CACNG8 ACTR3 FADS2 ODF2L BAZ1A MAP3K4 PLAAT3 ZNF629 MANBA SOD2 OTUD4 MKNK2 LMO4 FDFT1 DDHD1 PBX2 FDPS HFE PAQR7 ATG2A DTNA CHN1 RARRES1 RAB39B OAS2 LAMB1 VAT1L NMI SDC1 NUP62 GPSM2 SLC15A3 POLR2M TK1 HEXIM1 C6orf62 CDC42EP1 PARP10 CHRNA1 IL18BP FHL3 C11orf24 CNTN4 PARP12 GPR180 PPP1R12A LMO2 GAS7 LDB1 HHEX MPP1 TNFAIP8 FRAT2 PRPF8 GDI1 ATP1B1 JAK2 CNOT12 ANGPTL1 CAPN5 CLDN1 CCDC71L ADGRE1 SHISAL1 NES DTX4 TMEM229B LACTB TNFRSF14 OPLAH CLN8 ITGA2 DDX60L CLIP3 PTX3 ZNF277 TMEM52B DNAJB5 GRAMD2B USP53 CA8 OLR1 GOLM1 CLU LDLR CLIP4 SIX1 NME7 NFATC4 MMP14 GPR65 SEPTIN4 SERPINB2 PXDC1 AMPD2 VSTM4 DHX36 EGFL7 CD74 DDI2 POU2F2 MAPK13 PBXIP1 PTGS1 TXNDC12 PLCE1 BATF2 TBL1XR1 GBP5 MAB21L2 AKR1C2 TYSND1 IKBKE AOX1 PMP22 SPOCD1 PAN2 FGF1 PBX1 SPATS2L ZW10 EIF4EBP2 GINS1 EEIG1 CPT1A TLDC2 ME2 CISD1 GIMAP2 YWHAG OLFML3 CXCL9 BMP4 TGFB1 ADAMTS12 TOX EDNRB ZNF844 C1S DIXDC1 PRPS2 ZKSCAN2 ZFP90 CKAP2 ZNRF2 HYOU1 PTPRN NCF2 CTBS ACHE DSEL ANGPT1 KDM2B COLGALT1 FAM53A PERP SDC2 CTNNBL1 BACH1 GLCCI1 SLC18B1 TNFSF15 WDFY1 STARD4 NUAK1 INKA2 SRPX MARCKSL1 ITM2B CHST14 C1orf115 RPS6KA6 VSIR IFT27 ATP2B1 ITGB2 SNX30 MT-ND6 NEURL1B PTGR3 STK35 NOLC1 CAV2 HS1BP3 FHIP2A PRMT6 FOXJ2 WASF2 PSMA4 NIFK SLC8A2 TMED7 CXCL6 RNF122 EDNRA DAZAP2 KRT34 WNT5A CCSAP NPTX1 VWA5A AKAP6 MX1 SERPINH1 MOB3C ISCA1 ZNF652 ABLIM3 CEP57L1 PCSK9 PDE8A OSTM1 MRPL42 TMEM26 IRF1 KIFC3 HOXC8 ERLIN2 ICMT ZNF227 PRKAR2A NCK1 TARS1 CCDC85C UNC13B IFITM2 IFFO2 LGMN ATP9A VCAN SLFN12L ESYT1 SOX12 GPRC5C CXCL16 CCDC88A PIK3C2B ATG7 ARRB1 PHF10 SLC6A15 GLO1 BICD2 CEND1 UNC45A SMC2 WIPI1 MT-ND5 SETDB2 LPCAT1 ARL10 HDLBP HSH2D NID1 FEM1C CUL2 SERINC5 GREB1L SNRK GCLM ABCA3 FAM167A DCP1A IL4I1 ATG16L2 RGS3 SRPRA PITPNC1 TTYH3 ARL9 PUDP ATG12 DEK SEMA6D CD14 RIPOR2 ADGRA3 NFATC2 SP110 NOC3L RASA3 TNC PRSS35 KIF20B IFI27 PPP1R9B CYP51A1 WHAMM SLC12A8 EDEM3 CSF2 SHOC1 SLC38A2 ZNF235 ATP6V1B2 LTA4H TRAM1 CRIM1 ASPHD2 C1QL1 GLDN IKZF2 ZDHHC18 RASSF2 IFIT3 CASP8 CALD1 CDC73 MLKL PGAP4 PRRT1 PLAT SFMBT1 GBP2 BRIP1 C11orf68 DOP1A HPS3 SDE2 CAVIN2 UCK2 C3orf38 DUSP7 CHST3 MYOCD PRMT9 SCARB2 RGS4 CDKN2D C1QTNF6 BIRC3 NUDCD3 ALDH18A1 TLR3 LIN7C MDM2 NCOA7 PXDN SERPING1 SLC16A1 GBA1 ABCF1 NDUFA9 PHLDB1 GBP3 GPBP1 SMIM14 COL1A2 EXTL3 TXNL4B COL3A1 IL6 C1R CCBE1 CXorf38 KLHDC3 GPR84 SHISA5 CAB39L ELP1 STAP2 UBE2O ESM1 TUBB6 PRXL2A PPARA MRPL32 RNF114 UBA7 NFE2L3 SIRT5 SREBF2 SAMD9L MAGED1 TMEM87B P4HA3 SUB1 CASP3 TANC2 CDR2 RAB8B PRICKLE2 GNPDA1 TMEM268 CDR2L CGAS ENTPD1 VEGFA VASH1 TBC1D1 TMOD1 SOCS7 BTC PFKFB4 TNF FRMD6 MCOLN1 SNX29 CFH TNS2 P2RX7 ADGRG1 EIF5A2 ITGB5 GPR107 TNFSF10 MED10 ISG20 HMGCS1 FOXL1 PHF1 ESR2 GLIPR1 PAG1 PHF12 C3AR1 SMOC1 RNF144B TRA2A FLRT2 PPM1B FGF5 SLC46A3 PLOD2 DHCR24 NDFIP2 BLZF1 FABP3 ETV7 DDAH1 KIF5B ACAT2 RTL6 IDO1 TNFSF13B TBX2 UCN2 FHOD1 IMPA1 SETD1A C14orf132 SPINDOC DGKI ARID4B ISG15 TENT4B PLAAT2 GPRASP2 HABP4 C1GALT1 ELOVL2 PELI3 KRT19 TSHZ1 HGF SETD7 GAB2 DUSP4 RELL1 RMI1 EBI3 IFI44 GCNT4 MT-CO2 LIPA RP2 NT5C3A SPSB1 CABLES1 RBM7 FAIM2 ABHD2 MMAB MIDN SIRPA CNPY4 COL7A1 SIK2 BMERB1 NABP1 DCAF7 RNF19B EIF3J QSOX1 ACTG1 MFSD2A SIKE1 KIFAP3 PPT1 PAMR1 MMGT1 SLC6A8 ATP6V1A ENY2 VPS36 MVD PFKM WFS1 LOXL2 DPY19L4 TMX4 ARMCX4 CMBL LRRTM2 DAAM2 ST3GAL1 ATL1 STAMBPL1 TPM1 ADAM19 SH3BGRL2 C21orf91 TEX2 KCNH2 SLC25A15 ADRA1B ZMYND15 TMEM150A FHOD3 PLEKHA4 MEF2D KLK10 RET TGFBR3 GNB4 ZNF22 PPP3CC ANKRD50 HRH1 MYD88 KCNJ2 TJP2 HMGCR HSPH1 MSX1 IL20RB SAMHD1 PSMA2 SLC1A5 RNF138 MGAT3 AMMECR1L TDRD7 C3orf52 TIMP3 DBN1 ZFTA RND3 APOBEC3G ELOVL3 LGALS3BP ORC6 LRRC17 IRF2 C9orf85 ORC4 RAB12 TCOF1 CDC42EP3 LPIN1 COL4A6 UBE2V2 FAR1 SLC30A7 TFAP2C RRAS2 VLDLR ELOVL6 FMR1 TCN2 NTF3 HECTD3 SLC26A6 PLIN2 GLP2R PON2 IGDCC4 CXCL8 KLF16 PLEKHF2 FST ITGA5 GPCPD1 SLC5A3 SMURF2 LIMK1 HMOX1 RNF115 IFNL1 TP53I11 EHF HERC5 IRAG1 HELB SCO2 PDLIM1 NSG1 SLITRK5 OPTN B3GALNT1 CDH6 ACTN2 PDE7B OLFML2A IFI44L ELN GRAMD4 UNC5B CACNA1I IFIH1 CEMIP CAMK2D ELOVL4 PLCG2 HAPLN3 STEAP3 NUMBL IMPDH2 CYB5A MRS2 P3H4 SLFN13 LUM PHTF1 USP15 IL7 NRG1 FUBP1 IL6R NPEPPS GPR161 PHTF2 PODN TECPR2 PI4K2B COL5A3 GCA CCL5 AKAP7 PRIM2 ZNF875 RBM45 DNAJC15 C12orf75 MVK CNDP2 TOR1AIP1 IFI16 MEX3A NRBF2 LRRC8D EPSTI1 SIPA1L2 FBXO21 SERPINB1 ACOT7 ERAP2 TANK SNAI2 PDK2 TRIM22 PLEKHG2 LRRC32 PTN CA11 THEMIS2 STOML1 LPAR6 SAMD9 SALL2 ARHGAP27 ITGA10 ZSCAN29 NFKBIE NTM CFLAR RACGAP1 GSDMD TACR1 ACBD5 GLT8D1 SYT11 BARD1 RASGRP3 PEG10 PFKFB3 RIPK2 GLRX PAFAH1B2 CSF1 DNM1 MTARC1 SLC23A2 KIF1C ARMC9 GCH1 CTSS TGM1 MT-CO1 B3GALNT2 ZNF436 GPRIN1 HNMT SSH3 RIN2 KIT NGF SLC1A2 PRRG3 PCGF5 SNED1 APOL1 PITPNM2 SCUBE1 CTNNAL1 KRTAP1-5 PDXDC1 KLHL24 TNFSF18 TMEM164 CYP2S1 CDS2 FOXRED2 MMP15 TMX1 KAZALD1 TAPT1 PRKAA2 FOXC2 SLC6A6 PHF20 IDI1 TSC22D2 HIC1 IL32 CASP1 ETNK1 KCTD9 U2SURP ECHDC1 ITGAV CDC42SE2 RTN3 SOX13 CRTAP BCL9 PITPNB FOS UXS1 PRKACA COL4A1 NUDCD1 CYP2J2 EMILIN1 LRFN4 PPP1R3C COMT BST1 NXN LTBP1 LAYN HEXD GNB3 PRAF2 RCAN1 PPA1 SMC4 RAPGEF6 ADAM9 TTC39C GLIS1 SAMTOR GATA6 PSME2 CCN4 TSPAN33 RPS6KA2 PGAP1 NECTIN3 MESD AGPAT3 RGS20 FBLIM1 SLTM NPHP4 TCF3 USP25 DENND2A USP6NL MAPK6 CAD CD38 TMEM154 RAB32 ZNF667 CYFIP2 PSMB9 GABBR2 PHGDH MT-ND2 SPTA1 APOL3 HIPK1 CORO2B SLC25A28 ITGA8 TCF7L1 RETSAT ETS1 SLC26A2 DNAJB4 GBP1 AZI2 CEP55 CC2D2A SCP2 FILIP1L UPP1 DRP2 TSPYL2 KIF3C IFI35 CREB3L2 MIIP IGFBP4 BCAP29 ZDHHC16 SPPL2A SHFL RAD51AP1 NUB1 NECAP1 MTUS1 FBXO33 EXOC6 POU6F1 PDK4 APOBEC3F IKBKB PIK3R3 SMOX LSS MCC TRIM45 RNF152 TACC2 ZBP1 RIPK1 MAP3K12 TMEM8B NOCT DIAPH3 HPS4 LRIG1 MASTL IL34 EXOSC9 MT-ND1 TYMP SSX2IP STAT6 FURIN JOSD1 DENND5B MEOX1 TBC1D4 ABHD17C UFM1 PLCL1 B3GNT2 CDH13 APH1B NDRG4 EFNA5 AKAP12 GDF5 EHD1 CDK14 GFRA1 DYNC1I2 LIMA1 CXCL11 UAP1 TMEM123 MAT2B ZNF211 EXOC3L4 TSPAN14 TRAF1 ADGRB2 HAP1 TMEM50A ARHGEF25 MAP3K14 GDNF TRIM38 PC UNC93B1 IFIT1 BCL7A TMBIM4 PIP5K1A HMSD MOV10 TNFAIP6 INSC SASH1 BTBD3 BTG3 THSD1 AK3 SSTR1 FKBP4 EFR3B MMP2 MYBL1 SLC24A3 GRN CCN2 IL17RE B3GALT2 MLXIP LIN52 FAS TNFRSF21 CSNK1E SEC62 MTSS2 RBBP6 DHX58 IFNB1 INSIG1 SPIRE1 TMEM165 IL1RAP GRIA4 IL12A PDCD1LG2 GDF7 ARLN TMEM60 PSKH1 DSE RPAP3 HTRA3 SLC25A32 MKRN1 RGP1 PHF13 GREM1 SEPTIN10 AREG PSMB10 PSTPIP2 TMEM214 VAT1 SLC25A20 TMEM97 RGS1 MGAT5 ARPC5 MOXD1 ARID5A NAGK BFSP1 FAM168A PLCD4 SC5D AKAP1 PLSCR4 SH3BP4 DDX24 IFIT5 MCAM SPART TUBA4A SERPINB9 ASB13 SKA2 TCF21 MYL12A MEGF9 PDE12 ANXA3 PLCB3 PAQR5 L3HYPDH ZBED4 TRO ZNF207 HSD17B2 MINK1 RPS6KA5 CLCF1 G3BP2 L2HGDH MTF2 TIFA TMSB4X ACOD1 NFYA GADD45A ATP2B4 STARD5 KANK2 THBS2 ZBTB4 TMEM219 MT-ATP6 C2 STX11 MDFIC CCDC126 DCP2 LASP1NB GOLGA3 ZNF623 CD248 STOX2 MLEC TCIM TMEM168 TMEM54 MAP1A CBX1 UAP1L1 PTGDR2 CHD3 TNFAIP2 SCD DNAJC7 SAA1 LBR EZH2 SHISA3 SNIP1 MSMO1 LAP3 LOXL1 ABCG2 SLC16A14 CACNB3 JUP CREB3L1 CDC14B TACC1 ZNF616 TMPO RGS18 ABCA7 PLSCR1 DCN ADAT2

Column: elife-52511-fig3-data3.xlsx-txm_and_secretome_merged-txome_secretome
Caption: identified in the transcriptome analysis were also altered at the protein levels (Figure 3- **Figure 3—source data 3**)  Combined transcriptome and secretome analysis of control and ERK3-depleted HCPECs.Table presents RNAseq derived genes (txm) and secretome derived factors (secretome) and the merged (txm:secretome) factors. Shown in the excel table is a Venn diagram combining the factors identified by transcriptome and secretome
Genes (700): IL16 LHCGR FLT1 ALK BNIP2 IFNB1 ENPP2 CXCR1 GDF5 PON1 ADAMTS1 LUM TIMP1 TNFSF13 PHB1 WFIKKN1 CKB BIRC5 RETN INHBA FZD7 CARTPT PSEN1 CTSB CASP8 CTSL EPHB1 IL21 FEN1 MMP15 MMP3 SLC6A4 TEC CER1 NANOG NET1 ERBB2 TGFBR2 PSPN CXCR6 DAND5 BGN CCND1 LTF FCN3 BACE1 MBL2 FBLN5 SART3 ADAMTS13 MFRP GDF10 IL20RB CEACAM1 FGF13 CSF2RA CASP3 FGFRL1 IL6ST CDKN1B MICB ADAMTS10 TNFRSF18 ROS1 BMPR1B BMP7 FGFR3 TF EPHA8 IL13RA1 GREM1 MMP19 IL4 EPHA7 DEFB4A NCAM1 IGF2R ATRN TNFSF12 EDN1 IL17C RET TGFB2 HRG BMPER PODXL INSRR FGF12 EPHA5 LIF SPARC CCR3 PGLYRP1 FGFBP1 GH1 HSPB1 BCAM GADD45A IL10RB DLK1 IL19 IL34 POU5F1 CNTN2 CALCA AFP SPINT2 ALDOC IL12A IGFBP4 DLL1 ADAM9 IL17B TNK1 THPO IL13 EGF ESAM RELT CSTB FZD6 LRP6 SPARCL1 TG CHGA HSP90AA1 NELL2 NF1 KREMEN2 DEFA5 PLG NPPB GPC5 FGF17 ENG GAST GRP TLR4 GDF11 ARTN TSLP ACVR2B LZTS1 IGFBP6 VTN WFDC2 POMC RYK GSTA1 TNF TMEFF1 IL7 S100A4 PRKAA1 PYY FYN CCR8 CCR7 GHR CNTF NOTCH1 LGALS3 CTSS FRK TNFRSF1A MIF IL17RB THBS2 EPHA4 TNFSF4 ALCAM FADD KIF3B CCL23 GFRA3 FST CD36 TFF1 FGF23 EVI5L SERPINE1 ALDOB TNFRSF11A ADAMTS5 INS TXK FABP2 PIK3R1 BMP2 KLK14 SRMS IDE TNFRSF19 ANGPTL3 TNFRSF1B CD14 LYVE1 KRT18 GFRA1 HSPA1A ABL1 TXNIP MMP7 ICAM5 MB SMAD5 TGFBR3 KLK10 BMP8B GLO1 ZGLP1 FGFR2 FGFR4 GRB2 CCN4 TIMP4 VEGFB DKK3 BTK PRL IGFBP3 AGER SERPINA3 FRZB TIMP2 PDGFRA CHI3L1 CCL16 IL22RA1 IL17RD NEUROD1 MMP24 GPX3 ADAMTS17 IFNG MMP20 NTNG2 TIMP3 FGL1 TNFAIP6 KLK8 HGF CSF3R INSR CTNNB1 CNTFR CCL1 TGFBR1 NES TP53 FAS SDC3 IL5RA HCRTR1 S100A12 MMP25 EPHA3 CXCR3 IL12RB2 LGALS1 S100A6 FTL SERPINA12 IL18BP LTK IL17RA CDKN1A CLDN3 DKK1 KLK7 APEX1 IL24 JAML BGLAP LAYN GDF3 S100B ROCK1 PLAUR MDK AXL ITK IGFBP5 IL36R IL31 TNFRSF4 VEGFC CHRDL2 MATK FGF6 CXCL1 CNDP1 RIPK1 IL23R COL18A1 TGFA NTF3 CXCR2 MERTK TOPORS CCR1 UBB HAVCR1 ADAMTS18 TNNC1 ZAP70 MMP2 IL20RA SYK ACVR1 LIFR CCN2 ACVR1B VIPR2 BIRC7 CDH1 ACE2 KCTD10 PDX1 CRIM1 OSM KRT8 LALBA PTK2 PDGFD FGFR1 GHRL DKK4 FGF10 CD200 MMP12 NRG2 IL1RAP FOXN3 CDH3 ERBB3 TFF3 PCSK1N BTC SLPI TFRC GAS1 LECT2 SMAD1 LGMN PTK2B PIM2 TNFSF15 EDNRA CCHCR1 IL15RA F10 BIK F2 LBP SLC2A3 MMP8 MMP9 IL17F FAP SELENOP HAMP CGA CD163 RETNLB ROR2 CD47 TAC1 KLK3 IL13RA2 GPX1 IL12RB1 PDCD1 TNFSF13B TLR1 PAK5 CSH1 APOA2 CCL14 OSTN CXCR4 FGF18 SLC2A2 HSD11B1 CCK NBL1 IL3RA FSHB TNFRSF13C IL3 IL2 FN1 EPHB3 ANGPTL1 HSPD1 INHBB IL21R PGC MSLN EREG TRADD CLDN4 NRG1 KLF4 LEPR LTB SSTR2 TNFSF8 CST3 IL36RN FETUB PDGFA TAF4 CDH13 MET SERTAD2 CCR9 EGFR SCG3 MFGE8 LTA TREM1 CSTA ITGAM ICAM2 FER CFHR2 FSTL3 BIRC3 GATA4 WIF1 GAL CFH MTDH ESM1 FURIN PYGB SOST APLN TLR2 THBS4 KREMEN1 DMP1 KAT2B IL26 SERPINF1 MMP10 TNFRSF25 FLT4 SART1 CHRDL1 CRTAM KLK5 BMPR1A TMEFF2 VASN LAG3 DES CCR4 IL17D ICAM1 THBS1 NME1 ANXA7 B4GAT1 SERPINA6 CSF2 TNFRSF6B IL10 GORASP1 NTRK2 PLAU MSTN IL20 RARRES2 LYN NPTX1 EPHA2 IL23A FLT3 CNTN1 EDA DDR2 SERPINA5 FGF5 LRG1 DCN CRP GDNF PDGFB NRN1 CALB1 WT1 IL10RA CUTA PPP2R5C KLK11 LGALS7 CYCS CA9 MMP1 GPNMB NAIP GFRA2 APCS FGF16 S1PR1 LCN2 SIGIRR SLC2A1 CXCL5 EPHA1 IFNGR1 FZD3 IL22 IL6R NPY IGFBP1 GFRA4 TRPC1 FGF20 MMP14 CERS1 CCR5 FGF21 IL12B GDF9 NTN4 CD74 MMP13 CXCL14 NTF4 FGF9 FGA FZD4 IL15 EPHB4 CLEC3B EPHB6 IGF2BP1 CD24 CP TNFRSF13B ROCK2 FOLR1 ASPH TNFRSF17 IAPP AFM EPHB2 PTGDR2 SHBG ADAMTSL2 DIABLO SIGLEC9 ADGRB1 ADAMTS19 IL2RG EEF1A1 FZD5 SFRP4 ITGAV CEACAM5 NUCB2 APOB TRIM71 HADHA FGF8 XIAP BMP15 PTHLH IL17RC IRF6 SNCG SFRP1 CLU CLC CXCL8 TNFRSF12A APOC1 DEFB1 FGF4 ADAMTS4 SERPINI1 APOE AVP PROK1 BMP3 ACVR2A CX3CL1 HOXA10 FABP4 IL6 MMP16 IL33 IL17A CCL21 LCN1 SOX17 ACKR2 KNG1 KRAS EPHA6 BPIFA1 MICA SMAD4 PGA3 ANGPTL4 ADAMTS15 SELP PROS1 HCK IL7R IL2RA GMNN VDR S100A10 IL5 TGFB1 DKKL1 CCL22 F3 BMP4 GCG CXCL16 PTX3 FGF19 GATA3 PKM EDAR FABP3 RBP4 SMAD7 IL11 NRG3 TFPI NRP2 APP SCGB2A2 SLC2A5 ROR1 MTUS1 VEGFD PDGFRB PRSS8 TNFSF11 ICAM3 ROBO4 IGFBP2 SAA1 KRT19 CTSD ALDOA LEFTY2 TNFRSF21 IL38 BDNF MSX1 IL27 PPY BMPR2 FOXP3 SHH LTBR CD38 LRP1 CRIPTO IGFBP7 ANGPT4 TLR3 FAM3B CCR2 TRPC6 TSHB APLNR IL4R IL31RA GZMA SPINT1 FSTL1 ERBB4 ANGPTL2 PRSS1 SIGLEC5 MUC16 APC RECK S100A8 TYK2 PTPRD TGFB3 FZD1 GPC3 FUT4 PDGFC KLK2 B2M FGF11 BMX TNK2
